Paper: PMC9768637
Source: Rummagene, which extracts columns of genes from supplementary tables. Genes are given as human symbols even where the study used another organism, and not in the table's order.

Column: PHY2-10-e15539.nxml--Gene
Caption: in the RNA‐Seq dataset using procedures which have been previously described (Lalia et al., **2**)  Primer sequences for quantitative RT‐PCR of muscle tissuePGC1APGC1BPRKAA1TFAMHKIIPDK4SLCTBCIRSMSTNMAPKMYODTRIM32FOXO3FBX032B2M
Genes (14): MSTN, PPARGC1B, PDK4, CCL21, FOXO3, TFAM, IARS1, TRIM32, B2M, HK2, PPARGC1A, TBC1D1, MYOD1, PRKAA1
